Paper: PMC10584682
Source: Rummagene, which extracts columns of genes from supplementary tables. Genes are given as human symbols even where the study used another organism, and not in the table's order.

Column: 41586_2023_6585_MOESM15_ESM.xlsx-ED_Fig6_m-Extended_data_Fig_6m
Caption: **Source data**  Source Data Extended Data Fig. 6
Genes (7): MDH2, SDHC, FH, ACO2, CS, SDHA, SDHB
